Paper: PMC10730529
Gene lists read by software from the paper's tables and supplementary files (Rummagene). Names were converted to human gene symbols, whatever the organism studied; row order is not kept.

Column: 41598_2023_Article_49790.nxml--Gene_symbol
Caption: and 6,461 proteins were commonly identified in the five groups (Table S1 and Figure S**2**)  Proteins upregulated by AngII infusion in hearts of ApoE−/− miceUCP1PLIN1CYP2E1MYL1CSRP2CNN1TNNI2LOXL1SLC4A1ADD2MFGE8HBB-B1COL14A1THBS4EPB42BPGMLMOD1CA2SLC43A1PDLIM3TPM2HBB-BH1MYH11TGFB1I1GASKBBPKLRNEFLCA1SOD3BGNCOL1A2SLC25A1HBADMTNCACNA2D2SNCACPNE5PAWROGNANK1SYNMENAHCOL12A1NEFMXIRP2COL5A1NRAPPHGDHLGALS3GNAO1PODNNCAM1ALDH18A1ASPNMYL4PDK3FLNCGLIPR2COL3A1MPP1EMILIN1FMODVCANLTBP1AOC3GDASNAP91ZYXLYVE1PNPOSTARD10INPP5JABATXIRP1LUMSFXN1VAT1DBN1ENPP1SNTB1KLHL40SLMAPDOK1IRAG1SLIT3L1CAMMAP1BEPB41L1FILIP1LSPTA1SMTNFMO5ACP2GPX1SPTBHSPB7DSTNCYRIACTBSCOL6A1PGAM1METTL26MAGOHBALDH1A2GPX3CSADADCY5YBX3RIOK3NUCB2DPYSL5INTS10CES1CCLTCPTGS1ALDH1B1IWS1SERPINC1
Genes (114): LUM CA1 COL1A2 FILIP1L GDA DOK1 COL6A1 SPTA1 VCAN CSRP2 SERPINC1 NUCB2 LMOD1 MAGOHB SLIT3 INPP5J GPX3 PKLR INTS10 MAP1B MYH11 DMTN SNTB1 DPYSL5 PAWR FLNC IWS1 EMILIN1 SMTN TNNI2 LGALS3 ENAH XIRP1 SLC43A1 VAT1 CTBS UCP1 LYVE1 SPTB PLIN1 DSTN CSAD IRAG1 DBN1 GNAO1 ZYX NCAM1 PDK3 SCN2A SNCA ENPP1 PTGS1 NEFL LTBP1 ANK1 MPP1 XIRP2 CA2 RIOK3 GPX1 OGN TGFB1I1 AOC3 COL14A1 EPB42 THBS4 FMOD MFGE8 PHGDH COL12A1 CPNE5 TPM2 GLIPR2 SFXN1 L1CAM SLC4A1 ALDH1B1 ASPN PDLIM3 STARD10 SOD3 CACNA2D2 NEFM COL5A1 CYP2E1 PGAM1 CYRIA ADCY5 HSPB7 EPB41L1 MYL4 ABAT PODN PNPO SYNM NRAP FMO5 LOXL1 SNAP91 ADD2 SLMAP ACP2 KLHL40 BPGM CLTC SLC25A1 YBX3 COL3A1 MYL1 METTL26 BGN ALDH18A1 ALDH1A2 CNN1
